Source: Rummagene, which extracts columns of genes from supplementary tables. Genes are given as human symbols even where the study used another organism, and not in the table's order.

Genes (7): PLD4, B3GNT2, CSF2, PTPN2, ARID5B, CD83, NFKBIE
Column: ijms-18-00083.nxml--Candidate_Gene
Caption: Eight selected RA polymorphisms from previous GWAS meta-analysis were selected for genotyping (**Table 1**)  Eight previously reported single-nucleotide polymorphisms (SNP) associated with rheumatoid arthritis in the Japanese populationB3GNT2CSF2CD83NFKBIEARID5BPDE2A-ARAP1PLD4PTPN2

Paper: PMC5297717
